Source: Rummagene, which extracts columns of genes from supplementary tables. Genes are given as human symbols even where the study used another organism, and not in the table's order.

Genes (18): ACTN2 CNBD2 FAM234B GCH1 IL17A MCF2L MEOX2 NHS NKAIN2 NPPC POFUT3 PTCHD4 RHOQ SLC16A1 SLCO5A1 SYN3 TENM3 TMEM245
Column: 41467_2024_52356_MOESM4_ESM.xlsx-SData6-Unnamed_1

Genes (1119): AACS ABAT ABCB1 ABCB9 ABL1 ABLIM3 ABR ACAD8 ACADS ACOT1 ACOX3 ACOXL ACTL7B ACTN2 ACTR3B ACVR1B ADAM12 ADAMTS1 ADAMTS16 ADAMTS17 ADAMTS18 ADAMTS3 ADAT1 ADCY2 ADGRG5 ADGRG6 ADM2 ADORA2A AFG3L2 AGFG2 AGPAT1 AGTRAP AHDC1 AHRR AIM2 AK7 AKAP13 AKNA AKNAD1 AKR1C1 ALDH1A2 ALDH6A1 ALK ALKAL1 ALKBH7 ALPK3 AMACR AMELY AMN1 ANAPC4 ANGPT1 ANKRD11 ANKRD28 ANO10 ANXA6 AP1M1 AP2A1 AP2S1 AP3M2 APBA2 APOBEC1 APOBEC3B ARFRP1 ARHGAP28 ARHGAP39 ARHGAP45 ARHGEF40 ARL2 ARL4C ARL9 ARMC2 ARMH3 ARPC1B ARRDC1 ARVCF ASCC3 ASCL2 ASL ASMT ASMTL ASPG ATAD2 ATG16L2 ATG9B ATP1A4 ATP2A3 ATP2C1 ATP8A2 ATP9A AUTS2 AXIN2 AZIN2 B3GNT7 BACE2 BAG1 BAHCC1 BAIAP2L1 BAIAP3 BANF2 BASP1 BCAS3 BCAT1 BCL2L14 BCL7A BEGAIN BEX4 BFSP2 BICD1 BICDL1 BLOC1S3 BMP4 BMP7 BOK BPGM BRD3OS BRF1 BTNL2 C10orf105 C11orf68 C12orf42 C12orf76 C19orf81 C1QTNF6 C1S C1orf198 C1orf202 C20orf96 C2CD4A CA5A CACNA1D CACNA2D3 CACNB4 CACUL1 CALM1 CAMK1D CAMKK2 CAPN9 CASK CASP9 CAST CASTOR1 CASZ1 CATSPERG CBFA2T2 CBX8 CC2D1B CCDC110 CCDC146 CCDC159 CCDC174 CCDC184 CCDC28B CCDC50 CCDC57 CCDC61 CCDC8 CCDC80 CCDC85C CCDC88B CCDC9 CCKAR CCL3 CCNO CCR9 CCSER1 CD276 CD38 CD55 CD81 CD82 CDC25C CDC42BPA CDC6 CDC7 CDCA7L CDH18 CDH5 CDHR3 CDK4 CDK5RAP3 CDK8 CDON CDRT4 CELF5 CENPK CENPX CEP131 CEP20 CFAP91 CFB CFDP1 CHD5 CHFR CHI3L1 CIC CIMIP2A CITED2 CKAP4 CLEC4D CLIC4 CLIP4 CLSPN CLSTN1 CNOT3 CNPY1 CNTN3 COBL COL23A1 COL9A3 COPZ1 COQ10B CORO1C CORO2A COTL1 CPEB4 CPNE5 CPOX CRADD CRISP2 CRLF2 CRMP1 CROCC CRTC1 CRTC3 CRYBG2 CSGALNACT1 CSNK1G3 CTBP1 CTNNA2 CTNNBIP1 CUBN CXCL13 CXCL16 CYFIP2 CYP3A4 CYP4V2 DACT2 DAGLB DCAF4 DCSTAMP DDB2 DDX3Y DEUP1 DHX32 DIABLO DIP2A DIP2C DLG4 DLGAP1 DLX1 DMC1 DNAAF1 DNAAF9 DNAH17 DNAH7 DNAH9 DNAI1 DNAJB1 DNAJB6 DNPEP DOCK5 DOK4 DPF3 DPP6 DPY19L2 DPYSL2 DRC10 DRD5 DRGX DSG2 DUSP23 DUXA DYNLT4 DYRK1A E2F7 ECHDC3 EDIL3 EDN1 EEF2K EEF2KMT EEPD1 EFCAB11 EFHC1 EHD1 EHD4 EIF2AK3 EIF2AK4 EIF4E2 ELF3 ELL EMILIN2 ENKUR ENPP6 ENSA EOLA2 EPAS1 EPB41 EPHA7 EPHB4 EPS8L2 EPS8L3 ERBB4 ERC1 ERCC1 ERICH1 ERV3-1-ZNF117 ESCO2 ESPNL EVA1A EVI5L EXPH5 F2RL3 FAAP20 FAH FAM117A FAM167A FAM181A FAM184A FAM193B FAM20A FAM20C FAM3B FAM86B1 FAT3 FBRSL1 FBXL12 FBXL19 FBXL7 FBXO27 FCGR2A FGD6 FHIP1B FHIT FIGNL1 FKBP6 FLNB FLYWCH2 FMN1 FOLH1 FOS FOXD2 FOXD4L5 FOXM1 FOXQ1 FPGS FRMD4A FTMT FXYD1 FXYD5 FZD2 GABBR2 GABRB3 GADD45B GAK GAL3ST2 GALM GALNT13 GALNT2 GALNT6 GALNT9 GAS6 GATAD2A GBP5 GCDH GCK GCNT4 GCSH GEMIN6 GFOD1 GFUS GIGYF2 GJA4 GJA5 GLDN GLIS1 GLIS2 GLRX3 GM2A GNA12 GNA15 GNG4 GNG8 GOLGA3 GPBP1 GPD1L GPR146 GPR25 GPSM1 GRAMD1B GREB1 GRIN2A GRIN2D GRK5 GRK6 GSDMA GSDMD GSTM1 GTF2IRD1 GTPBP6 GUK1 H1-7 H2AC7 H2BC8 H4C4 H4C5 H6PD HABP2 HAUS7 HBP1 HDAC4 HECTD4 HECW2 HELT HERC1 HID1 HIF3A HIP1 HIP1R HIVEP3 HJURP HKDC1 HLA-A HLA-DQA1 HLA-DQB1 HLA-DRA HMGA1 HNRNPL HSD3B1 HSDL1 HSPA12A HSPA12B HSPH1 HTR5A IFNAR2 IFNGR2 IFT140 IFT25 IGF2R IGLL5 IGSF3 IGSF8 IGSF9 IKZF1 IKZF2 IL1R1 IL37 IMPA2 INCENP INF2 ING4 INIP INO80 INPP5A INSIG1 INTS4 INTS9 IQGAP1 IQGAP2 IQSEC1 IQUB IRS2 IRX6 ISG20 ITGAE ITGAM ITGB2 ITPR3 IYD IZUMO4 JAK3 JAZF1 JPH3 JUNB KASH5 KAT6B KATNB1 KAZN KBTBD2 KCNG2 KCNH1 KCNJ1 KCNK16 KCNN2 KCNQ4 KCTD11 KCTD15 KCTD16 KCTD7 KCTD9 KDM4B KHSRP KIAA0319L KIAA1217 KIAA1671 KIF13A KIF16B KIF26A KIR2DL1 KIR2DL4 KIR2DS4 KIRREL1 KIT KL KLC1 KLF11 KLF12 KLF7 KLHL26 KLHL35 KLK14 KRT7 KRT8 LAIR1 LAMA3 LAMTOR4 LAT LATS2 LCN12 LGALS14 LGMN LHX9 LINGO2 LIPH LMTK3 LOC101929614 LOC105369591 LOC105375112 LOC112268044 LOC124902561 LOC124903230 LOC124903442 LOC124903573 LOC124905139 LOC127903862 LONRF2 LPCAT3 LRRC15 LRRC3C LSM3 LSR LTBP4 LTN1 LZTS1 MACF1 MAD2L2 MADCAM1 MAEA MAFB MALRD1 MAML3 MANF MAP2 MAP2K3 MAP3K20 MAP3K21 MAP3K3 MAP3K6 MAPK8 MAPKAPK3 MARCKSL1 MARF1 MAST1 MAST4 MATN2 MBD4 MCC MCF2L MCM3 MCRIP2 MDGA1 ME3 MEAK7 MED16 MED9 MEGF6 METRNL METTL6 MEX3A MFN2 MGST1 MICALL2 MICU2 MICU3 MKLN1 MKRN3 MLEC MLLT3 MMEL1 MMP19 MON1B MPP7 MPV17 MROH6 MROH9 MRTFA MS4A12 MSMO1 MSRA MSX1 MTMR3 MTMR4 MTSS1 MUC20 MVK MXD1 MXRA7 MYO1B MYO1G MYO5B MYOM1 MYOM2 MYORG NAA35 NALF2 NAPA NAPRT NAT16 NAV1 NBAS NBEAL2 NCAPG2 NCF4 NCOR2 NDUFA11 NDUFAF6 NEK10 NEK6 NEK7 NET1 NFATC2 NFIC NHLRC1 NHS NIBAN2 NKAIN1 NKAIN2 NLRP1 NOC4L NODAL NOL11 NOMO1 NPAS4 NPHP3 NPTX2 NR1D1 NR2E3 NR3C2 NR5A2 NRP2 NUAK2 NUGGC NUP160 NUP93 OBP2B OCIAD2 OCSTAMP ODAD3 OLFM1 OLFM3 OR10G2 OR10J4 OS9 OSBP OSBPL10 OSBPL7 OTOS OXR1 P2RX1 P2RX4 P2RY6 P3H2 P4HA3 P4HB PABPN1 PAFAH1B1 PAFAH1B2 PAG1 PAK6 PALLD PALM2AKAP2 PAM PAPLN PAQR5 PARD3 PARK7 PARS2 PARVB PC PCDH17 PCDH7 PCF11 PCID2 PCLO PCMT1 PCNA PCNT PDCD1 PDCD10 PDE4D PDGFB PDHA1 PDHX PDIA4 PDP1 PDPN PDXK PEG3 PER1 PER3 PGM3 PGS1 PHF1 PHF19 PHF20 PHGDH PHKB PHLDA3 PHYKPL PICALM PIM1 PIP4P1 PIP5KL1 PITPNC1 PITRM1 PKDCC PLA2G6 PLAAT2 PLAT PLCG2 PLEC PLEKHA7 PLIN2 PLPP3 PLPP4 PMEL PMEPA1 PMM1 PNKP PNMA8B PNRC2 POGK POLD1 POLR2J2 POLR3B POPDC2 POPDC3 POT1 POU3F1 POU5F1 PPARG PPFIA3 PPM1B PPM1N PPP1R12C PPP1R14C PPP2R1A PPP2R1B PPP2R3A PPP2R5C PPP4R2 PPP6R3 PRDM7 PREX1 PRIMA1 PRKACB PRKAR1B PRKCB PRKCG PRKCZ PRKD2 PRMT8 PRNP PRR36 PRRC1 PRRT3 PRTG PSD3 PSMB9 PSMD1 PSMD5 PTP4A1 PTPN6 PTPRD PTPRM PTPRU PVR PWWP2B PWWP3A PXMP4 QSOX1 QSOX2 RAB10 RAB36 RAD21L1 RAD54L RAD54L2 RADIL RALGDS RAP1B RAP2A RAPGEF5 RAPGEF6 RARB RASEF RASSF4 RBFOX3 RBM15 RBMS2 RBX1 RCAN3 RELN RERE RETREG1 RFPL3 RFX2 RFX5 RGS6 RGS7 RHOD RHOU RIC3 RILPL1 RIMBP3C RIMOC1 RIMS4 RNF130 RNF216 RNF32 ROR2 RORA RPL23A RPP40 RPS6KA2 RPS6KA5 RPTOR RRAS RRM2B RRP7A RSPO2 RTN4R RUNX1T1 RYBP RYR1 S100A11 S100B SASH1 SBNO2 SCG3 SCIMP SCRN2 SCYL3 SDF2L1 SDK1 SEC11A SEC14L5 SEC24C SEMA6D SEPTIN10 SEPTIN2 SEPTIN9 SERHL2 SERPINB1 SERPINB5 SERPINE1 SERTAD2 SF3B6 SFN SFRP5 SFSWAP SFTPB SGCE SH2D3A SH3BP1 SH3RF2 SH3TC1 SHISA2 SHISA6 SHKBP1 SHROOM3 SIAH3 SIDT2 SIGIRR SIN3A SIPA1 SIPA1L1 SIVA1 SKA2 SKI SLC16A1 SLC16A12 SLC16A3 SLC16A7 SLC19A1 SLC1A1 SLC22A23 SLC22A5 SLC25A24 SLC25A42 SLC29A4 SLC2A8 SLC35D4 SLC35F2 SLC35G1 SLC38A8 SLC40A1 SLC4A4 SLC52A3 SLC5A5 SLC5A8 SLC66A2 SLC66A3 SLC6A20 SLC6A5 SLC7A5 SLC9B1 SLCO3A1 SLCO4A1 SLCO4C1 SMAD1 SMAD3 SMAD6 SMG6 SMIM14 SNAPC2 SNX18 SNX19 SORBS2 SORL1 SP1 SP4 SPACA1 SPAG1 SPAG9 SPATA13 SPATA22 SPATA46 SPATC1 SPC24 SPDEF SPEG SPIDR SPIRE1 SPRED2 SPRY2 SPRYD3 SPTBN4 SPTLC2 SREBF2 SRGAP2 SSB SSBP3 SSC4D SSH1 ST6GALNAC6 ST8SIA4 STARD10 STAT3 STK40 STPG2 STT3A SUB1 SULT1A1 SULT1C2 SUN1 SUSD1 SUSD5 SYK SYN3 SYNE1 SYNE3 SYNGR3 SYNM SYNPR SYT1 SYT3 TACC2 TAFA5 TANGO2 TANK TAOK3 TARP TBC1D10B TBCB TBL2 TCAF2 TCF20 TCF7L2 TCTN1 TECRL TEDC1 TFEB TFG TGFA TGFBR3 TGM2 THBD THEM4 THEMIS2 TIAM2 TIMP2 TIMP3 TKT TLE3 TLE5 TLL1 TM9SF4 TMC5 TMC8 TMED1 TMEM131L TMEM141 TMEM18 TMEM191B TMEM191C TMEM218 TMEM276-ZFTRAF1 TMEM52 TMEM53 TMEM8B TMEM9 TMPRSS9 TMSB4Y TNFRSF10C TNFRSF10D TOB1 TOGARAM2 TOMM40 TP53I11 TPM1 TRAF2 TRIB3 TRIL TRIM23 TRIM36 TRIP13 TRMU TSEN34 TSPAN32 TSPAN8 TTC13 TTLL6 TUBGCP3 TVP23B TXK TXNDC5 TXNL4A TYK2 TYRO3 UBE2E1 UBE2V1 UBE4B ULBP1 UMODL1 UNC13C UNC13D UNC93B1 USP12 USP13 USP2 USP20 USP29 USP3 USP44 VDAC2 VGF VGLL4 VKORC1L1 VMP1 VPS26C VPS4A VSIG10L2 VSTM4 VSX1 WARS1 WDR27 WDR31 WDR81 WEE1 WIF1 WNK2 WWOX WWP2 XAF1 XDH XPO6 XPO7 YBEY YIF1A YPEL5 ZBTB20 ZBTB38 ZBTB46 ZBTB5 ZC3H18 ZC3H3 ZDHHC11 ZDHHC11B ZDHHC19 ZDHHC3 ZFAT ZFHX3 ZFY ZFYVE28 ZMPSTE24 ZNF135 ZNF385D ZNF398 ZNF429 ZNF444 ZNF471 ZNF575 ZNF595 ZNF671 ZNF696 ZNF99 ZNRF2 ZSWIM2 ZXDC ZZZ3
Column: 41467_2024_52356_MOESM4_ESM.xlsx-SData7-Unnamed_8

Genes (60): ABHD16A ACTR2 ACTRT3 ACVR1B AQP3 BAG6 BAZ1A BPTF C17orf58 C2 CASP8 CCR6 CD164 CEP43 CHRNA2 CHRNA3 CHRNA5 CLIC1 CLU DCBLD1 DNAJC5 DTNB EPHX2 FADS1 FADS2 HLA-G IRF4 JAML LHPP LHX6 MICA MICAL1 MORN5 MPHOSPH6 MPZL2 MPZL3 MTAP MUC22 MYNN MYRF NAF1 NRG1 PPIL6 PTK2B RAD52 RFX7 RNASET2 RTEL1 SECISBP2L SEMA6D SFTPB SH3PXD2A SPRED2 STN1 TERT TNXB TP63 VARS2 WHR1 ZBTB24
Column: 41467_2024_52356_MOESM4_ESM.xlsx-SData10-Unnamed_10

Genes (8): CASP8 DSCAML1 DXO LHPP LY6G5C NRG1 RTEL1 SFTA2
Column: 41467_2024_52356_MOESM4_ESM.xlsx-SData11-Unnamed_8

Genes (42): ABHD16A ACTRT3 ACVR1B BAG6 BPTF C17orf58 C2 CASP8 CD164 CEP43 CHRNA2 CHRNA3 CHRNA5 CLIC1 DNAJC5 DTNB EPHX2 FADS1 FADS2 HLA-G JAML MICAL1 MPHOSPH6 MPZL2 MPZL3 MUC22 MYNN MYRF NAF1 NRG1 PPIL6 PTK2B RAD52 RNASET2 RTEL1 SFTPB STN1 TERT TNXB VARS2 WHR1 ZBTB24
Column: 41467_2024_52356_MOESM4_ESM.xlsx-SData11-Unnamed_9

Genes (63): AFDN AGER AHNAK AIF1 AK9 AQP3 ARMC2 BAZ1A BORCS7 C2 CCR6 CD3D CD3E CD3G CD6 CFAP43 CFAP58 CHST15 CLK1 CNNM2 CPXM2 DDR1 EEF1G FADS1 FADS2 FAM53B FLOT1 FXYD6 HLA-A HLA-B HLA-C HLA-E HSPA1B IER3 IL10RA ITPRIP JAML KRT8 KRT86 LST1 MORN5 MPZL2 MPZL3 NFKBIA NRG1 NT5C2 OAT PGC PPIL6 RNASET2 SECISBP2L SFTA2 SH3PXD2A SHC4 SLC44A4 SOX18 SPTSSA TMPRSS4 TNF TNXB UBAP1 USP49 ZBTB46
Column: 41467_2024_52356_MOESM4_ESM.xlsx-SData12-Unnamed_6

Genes (149): ABI2 AFDN AGER AHNAK AIF1 AK9 ANKRD44 AQP3 ARHGAP5 ARHGEF12 ARMC2 ASTN2 B2M BAZ1A BMPR2 BORCS7 BTBD16 BTBD9 C2 CADM1 CCR6 CD24 CD3D CD3E CD3G CD6 CDCA5 CEP112 CFAP43 CFAP58 CHST15 CLK1 CLMP CNNM2 CPXM2 CTSW CTSZ DDR1 DMBT1 DNMBP DOCK1 DUOX1 DUOXA1 EEF1G FADS1 FADS2 FAM53B FANK1 FGFR2 FKBP5 FLOT1 FOSL2 FXYD6 FYN HLA-A HLA-B HLA-C HLA-DMA HLA-DMB HLA-DPA1 HLA-DPB1 HLA-DQA1 HLA-DQB1 HLA-DRA HLA-DRB1 HLA-DRB5 HLA-E HLA-F HSPA1B HTRA1 ICOS IER3 IL10RA ITPR3 ITPRIP JAML KCNK5 KRT8 KRT86 LAMA4 LEPROTL1 LST1 MARCKS MBIP MORN5 MPZL2 MPZL3 MRPL14 MS4A15 NBEAL1 NFKBIA NKX2-1 NNMT NPAS3 NRG1 NRP2 NT5C2 OAT PARD3B PEBP4 PECAM1 PGC PITPNC1 POLG2 PPARD PPIL6 PPP2CB PRKD1 PTK7 PTPRE RBPMS RHOBTB2 RNASET2 RPL10A RPS18 SCD SCML4 SECISBP2L SERPINB9 SFTA2 SH3PXD2A SHC4 SIK3 SLC16A10 SLC22A23 SLC44A4 SLCO4A1 SNX32 SORL1 SOX18 SPTSSA STRBP TACC2 TANC2 TEAD3 TMEM63B TMPRSS4 TNF TNXB TTC6 UBAP1 UBASH3B UNC13B USP49 WDR38 ZBTB16 ZBTB46 ZNF831 ZSCAN31
Column: 41467_2024_52356_MOESM4_ESM.xlsx-SData16-Unnamed_6

Paper: PMC11392933
